Paper: PMC10957476
Gene lists read by software from the paper's tables and supplementary files (Rummagene). Names were converted to human gene symbols, whatever the organism studied; row order is not kept.

Column: 41591_2023_2791_MOESM1_ESM.pdf-24-Unnamed_0
Genes (17): GAS6 IGF2 IL6 IRS2 JAK2 JAK3 KDR KIT KRAS MAP2K1 MCL1 MET MLH1 MPL MSH3 MSH6 MTOR

Column: 41591_2023_2791_MOESM1_ESM.pdf-24-Unnamed_2
Genes (18): MCL1 MET MYC NPM1 NRAS PDGFRA PIK3CA PIK3CB PIK3R1 POLD1 POLE PTCH1 PTEN PTPN11 RB1 RET RNF43 SRC

Column: 41591_2023_2791_MOESM1_ESM.pdf-24-Unnamed_3
Genes (15): ROS1 SMAD2 SMAD3 SMAD4 SMO SOX9 SRC STAT3 TCF7L2 TERT TET2 TGFBR1 TGFBR2 TP53 VHL
